Paper: PMC9395323
Gene lists read by software from the paper's tables and supplementary files (Rummagene). Names were converted to human gene symbols, whatever the organism studied; row order is not kept.

Column: CAC2-42-750-s001.docx-4-Supplementary_Table_S5_Summary_of_PDAP1_interacting_proteins_identified_by_LC-MS_MS_2
Caption: Pdap1 fl/fl mice were generated by Biocytogen (Beijing, China). As shown in Supplementary Figure **S1A**  Supporting Information  Click here for additional data file
Genes (38): RPS4X GIT1 ATP5F1B YWHAE NPM1 SMAD4 USP39 RBM7 TMA7 RDX CSNK1D NQO1 DRG1 KLK4 TOMM34 SNRPD3 TK1 CDK9 MSN EGFR PRSS1 HOMER1 RRBP1 NAA50 DNAJB1 EML4 ARHGEF7 UBE2I CRIPT SNRPE ETF1 KMT5A HRNR PIN4 HADHB CSNK1A1 PPP1CA EZR
